Paper: PMC12721125 (part 144 of 164)
Source: Rummagene, which extracts columns of genes from supplementary tables. Genes are given as human symbols even where the study used another organism, and not in the table's order.

Column: peerj-13-20467-s006.xlsx-c5_go_v2023_2_Hs_symbols-Unnamed_976
Genes (130): SPTA1, WAS, PPP1R10, STRBP, PTCD3, PTPN2, MYO16, MARCHF7, SPAST, RIPK1, ARK2C, MAP4K2, TSPY4, TFRC, OR4C12, OXR1, TRA2B, UNG, USP33, STN1, LRRK2, PLA2G10, VAV1, PTP4A1, NDUFS5, NEO1, ZNRF1, PALLD, SIRT2, PTK2, ZNF846, SEPTIN7, RTRAF, VAMP3, TRPV4, MPZ, SH3GLB1, OR52W1, TMEM63B, PLAUR, RHOU, POMK, PTK6, RGN, ZNF143, PRKCE, PGK1, TH, SLAMF6, PITX2, NSUN2, S100A1, YTHDC2, NRTN, SNAI1, MT1B, PFKM, PRKACA, NLRP12, SYNGAP1, VPS11, TRIM21, XBP1, NUCLEOLIN, SREBF1, PIGQ, TAL1, MSH6, MYOM2, SGCD, VANGL2, PRND, STING1, TMEM119, ZNF598, TPT1, WFS1, TMEM38B, SOX11, RPS18, SPP1, VCX3B, TMC1, MYCN, VARS1, SLC22A6, PXK, TBX6, SLC24A2, NLGN4Y, PTPRO, STYXL1, TNFSF13, TESC, OASL, UCHL3, VEGFA, MMP12, TSHZ1, SLC37A1, PITHD1, NPM1, OR7C1, PYCARD, RNF6, NRP2, RAP1A, ZDHHC8, RNASEL, RARG, RBM14, WWC1, SECISBP2, SPARC, RAB1B, LARS2, OCRL, SRD5A2, SETD4, ZNF417, PRKCD, MMS19, ROBO1, SAFB2, YARS1, TFF3, MEI4, POLD2, NUSAP1, NODAL

Column: peerj-13-20467-s006.xlsx-c5_go_v2023_2_Hs_symbols-Unnamed_977
Genes (125): S100A7, VCX, ZNRF1, SLC37A2, OBSCN, LSG1, NCOA5, SOX12, MEIKIN, PAN2, MMS22L, PLCB2, SPTAN1, PGLYRP1, TMEM63C, TSKU, PRKCE, RPS19, ZNF146, STOX1, TMC2, RUBCN, RNF185, TSPY8, OCSTAMP, SALL1, VPS16, OGN, PPP1R15A, RGP1, ZFAND1, YARS2, SETX, STK24, NDUFS6, NRXN1, PLA2G2A, PRKAR1A, SNAI2, PITRM1, RAX, P2RX7, PRKCG, SECISBP2L, PTPRS, TFAP2B, RIPK2, RIC1, MMP14, STRC, TAOK1, PROK2, POLD3, MARCKS, SPCS1, SKIC8, WHRN, TNF, ZNF418, THEM5, LBR, TAB1, WWC2, POMT1, TPX2, RAB35, NLRP2B, MAPK13, TSPAN6, TNFSF13B, UPF1, MYO18A, VAV2, TRIM22, TMEM86B, SUMO1, RNLS, RBM46, PTPA, PTK7, VCY, ZNRF4, XYLB, PYHIN1, SLC23A1, VARS2, SLC24A3, PTPN20, USP39, PIGS, MSL1, PYCARD, RNF166, PGAP1, UCHL5, WASF1, MPZL1, TBXT, PTPRK, SLAMF7, TRDN, MYD88, PTK2B, ZNF85, SREBF1, VAMP4, NR1H2, ROBO2, VPS25, OR4C13, RAP1B, PITX3, SREBF2, NT5C, RMP64, SGCE, NACC2, NOG, SHISA5, NMB, OR7C2, SPRY3, YTHDF2, TGFB1, SPG21

Column: peerj-13-20467-s006.xlsx-c5_go_v2023_2_Hs_symbols-Unnamed_978
Genes (129): RIC8A, ORM1, VAMP5, MMP8, TMCO1, TRIM32, ROBO4, POLD4, RPS19BP1, VEGFA, PTPN1, STK39, MAX, USP44, TAOK2, ZYX, NRXN2, TSPY9, RNF167, POMT2, PGLYRP2, TFAP4, SPHK1, PURA, TSPAN12, PYM1, SLC37A3, OR56A1, PRKAR1B, VCY1B, PAN3, NOTCH1, SOX13, TMSB4X, NMS, TGFBR1, SURF4, RHBDD1, PUM1, YY1, UFC1, TNFRSF10A, VPS28, NME1, ZNF148, RYK, SLC31A1, PHAF1, SPCS2, RAX2, NT5C1A, ZNRF2, RAB20, WWC3, RNF207, TCAP, PTN, SKP1, PLCE1, TIPE3, YBX1, TAFA1, VDAC3, PTRH1, PJA2, PLA2G2D, SF3B4, SLAMF8, NR4A1, OR4C15, MYO18B, MAPK14, ZNF875, TREM2, TRIM23, TGFB2, NDUFS7, PRPS1L1, VIM, PIGT, WASF2, TSPYL5, PRKCH, P4HB, PPP1R15B, LTK, USP1, SPTB, ROBO1, NADK2, NRXN3, STOX2, RAB10, MNAT1, SREBF2, PTPN23, OR7D2, SGIP1, SNCA, SLC24A4, S1PR1, WNT10B, SALL4, MTMR2, SELENOT, LCAT, SGCG, TIGAR, NEU4, PJVK, ZFP36, MYDGF, MT1E, OBSL1, TNFSF14, OLFM3, PRKCQ, STUB1, YARS1, VPS18, SPTBN4, NCOA7, MSR1, SRF, MEIOB, RCC1, ZNF419, RIPK3, SHMT2

Column: peerj-13-20467-s006.xlsx-c5_go_v2023_2_Hs_symbols-Unnamed_979
Genes (130): SUB1, TPCN1, SPIRE1, ROBO2, NDUFS8, SRY, SLA, TRIM24, TNFSF18, RNF5, NRG1, SLC11A1, TAFA2, MAZ, NME2, RAB21, UFL1, VEGFB, PKD1, RHBDD2, TFE3, TTI1, NRXN3, LCMT1, ZNRF3, RIPK4, PPP2CA, PTPN22, USP45, MTNR1B, TNFRSF1A, RAB1A, SGCZ, VIL1, ZAR1, TGFBR2, PLA2G10, ROCK1, PGLYRP3, MNDA, SAPCD2, SIGMAR1, S100A12, PA2G4, PON1, PRKCI, PRR19, SLC24A5, POLE3, PURB, VAMP7, NEURL1, TSSK1B, PLA2G3, SEPSECS, ZFP36L1, ZNF891, SPCS3, ZFHX2, PTPN11, SFRP4, TGFB3, NMU, SWAP70, TJP2, PIGU, PTPRC, MTA1, RAB11A, TCF15, YBX2, SLC37A4, NT5C1B, VIM, WASF3, SLC39A12, PTPN7, TSPEAR, YARS2, PHAX, SRCIN1, MT1F, WARS1, PUM1, MEIS1, MYF5, STMP1, NSMF, MAPK3, VPS35, MMRN2, WWTR1, TRIM54, RAP1GDS1, OR56A3, OR7D4, SLC9D1, ZNF154, SPTBN1, PARP4, LYN, RPS2, TNFRSF10B, RCC2, SUMO1, TAOK3, RNF168, SOX14, SRSF4, PURA, ZNF420, USP10, MYO19, SALL1, OR4C16, TRIM27, NAGS, PLEK, OCLN, ORM2, RIC8B, VPS33A, NCOR1, PRKD1, NOTCH2, RB1, SH2D3C, SOD2, PRKAR2B, OMD

Column: peerj-13-20467-s006.xlsx-c5_go_v2023_2_Hs_symbols-Unnamed_980
Genes (128): ROCK2, MAB21L1, PLA2G7, TRIM55, MYO1A, VTN, THBD, S1PR2, SH3BGRL3, NT5E, OR4C3, PON3, NODAL, PPP2CB, PUM2, SLBP, NAIF1, SGIP1, ROMO1, PTPN13, NT5C2, TRPA1, PTPRD, SYK, MYF6, SPIRE2, RPS20, TFEB, NDUFV1, YBX3, ZBTB20, PLA2G5, ZNRF4, ZNF155, RNF175, PXK, ZIC2, MAPK7, RICTOR, STX3, QARS1, NOTCH3, NEUROD1, TK1, TAFA3, VEGFC, TH, ZAR1L, TARDBP, ZNF91, RIPOR2, ZIC1, SLC15A2, SOX15, PLA2G3, SRSF6, PLIN5, MYB, MPL, SPTBN2, TMEM163, UFM1, MEIS2, TTC39C, SLC25A10, XBP1, PRKD2, PAGE4, PRKCQ, MTA2, ZNF423, PHB2, RAPGEF1, TTI2, SIRT1, PHF10, TCF21, PRKCB, TSSK2, PIGV, RHBDD3, SRF, MT1G, USP22, TRIM32, VAMP8, SUV39H1, NCOR2, RBAK, SLC4A2, SERBP1, TNXB, RDX, VPS35, OR7E24, ODAD1, USP49, PTPN6, VIT, RAB22A, SORL1, POLE4, SUN1, MBTD1, TPCN2, SPINK5, PVALB, MNT, RAB1B, SS18, OPALIN, VIPAS39, NTF3, SGF29, SAV1, NSG1, RAB11B, SLC38A1, LDHA, ROCK1, OTOP1, PARVA, SALL4, PRSS21, TNFRSF11A, OR56A4, TNFSF4, WARS2

Column: peerj-13-20467-s006.xlsx-c5_go_v2023_2_Hs_symbols-Unnamed_981
Genes (127): RAD17, SIRT4, RPS21, TAS1R2, SOX14, POLR2H, OR4C45, PHLDA2, ZBTB7A, PRKCZ, TXN, SLC5A8, MYOCD, TNFSF9, MAGI1, ZBTB16, TRDN, VEGFD, RNF180, PTPRZ1, MRTFB, RAB13, SCEL, ODAD2, RHBDF1, NTF4, TK2, ZMYND8, PTPN2, RAB11FIP1, SUV39H2, VMP1, NDUFV2, MYCBPAP, SPNS2, NOL3, PUM3, UHRF1, OPRM1, VLDLR, TNFRSF14, WAC, MT1H, REC8, SUV39H1, TRIM34, RIMS1, PRKCE, SPTBN4, OR7G1, TPTE2, RAPGEF2, PLK1, SLC7A11, ZNF93, TRPC1, MCL1, THBS1, ZRANB1, NSG2, SERP1, TTC8, TFEC, SAMSN1, PHLDB2, SYNDIG1, PAK2, SARS1, USP5, OR56A5, YIPF5, MEIS3, SHC1, RAB23, TCOF1, TSSK3, PTPRC, LDHAL6A, VPS39, NEUROD2, PRKG1, PARVB, SRSF9, POR, SH3BP4, SH3BGRL, STX4, PIGW, NDFIP1, PRSS37, VCAM1, NOTCH4, RNF207, RBBP8, SLC38A10, SPPL2A, TAFA4, TRIM63, MOAP1, WFS1, XDH, MTA3, NTM, NME3, TMEM165, USP28, PXN, SLC25A12, RAB3GAP1, ROCK2, SS18L1, NAPG, PLAA, PPP2R1A, SLC15A3, RORA, MYO1B, SRGAP2, MAPK8, ZNF354A, ZNF157, RPS6KB1, OTUD4, PLA2G7, ZNF426, SOX18, NT5C3B

Column: peerj-13-20467-s006.xlsx-c5_go_v2023_2_Hs_symbols-Unnamed_982
Genes (125): TKFC, SASH1, SH3YL1, SYNE1, PUM2, RPS19, RAB17, NPHP3, THEMIS, RAB11FIP2, PORCN, SCRIB, RAD50, ZNF16, OR56B1, PHLDB1, SPPL2A, SESN2, YTHDF1, TAFA5, SOX9, OTULIN, UHRF2, SLC25A13, VPS41, RBFOX2, YAP1, VPS13B, TCTN1, TRIM38, USP51, TRPC3, SUZ12, PRKCG, POLR2M, SUV39H2, SRGAP2C, OR4C46, NOTCH1, PATL1, RHOBTB3, PLA2R1, PTPN22, WTIP, RAPGEF3, TNIP1, NT5E, ZCWPW1, ZSWIM8, TRPV4, SSH1, RAB24, PAK4, UBB, PRKD1, MCM2, SHISA6, MORC2, SIRT5, SPTBN5, SOX2, DDI2, TNFRSF18, ODAD3, SSBP2, MAGI3, NUBPL, RPS23, MTF2, PLEKHG4, WASHC1, PICK1, RAB3GAP2, NME4, MT1HL1, TREM2, RNF185, PIGY, ZNF429, MYO1C, ZNF513, PYCARD, MYOD1, MAPK8IP2, MSH2, VIPAS39, PTPRD, SLU7, SHH, TAS2R13, NDRG2, NTN1, MEN1, RNF220, PRKX, TREX1, NDUFV3, RIN1, PURA, SPPL2B, PLN, RECQL5, LDHAL6B, TMEM175, SLIT2, SLC15A4, THBS2, PPP3CA, MYLK2, OPTN, USP3, TFRC, SLC38A11, NARS2, PLAT, ZPR1, TTN, VPS11, WARS1, OR7G2, NEUROD4, SUCNR1, TSSK4, RPL7L1, VEPH1

Column: peerj-13-20467-s006.xlsx-c5_go_v2023_2_Hs_symbols-Unnamed_983
Genes (127): PWP1, PTPN6, UTRN, RNF25, PTPRN, SLC11A2, SPPL2B, RIC1, SUSD4, TICAM2, PRKCI, SWI5, SCARB1, NPNT, TMEM37, OR4C5, ZNF160, PAK5, PROK2, SMAD1, MYOC, PPP3CB, RAB11FIP3, RPS7, NEUROD6, TRIB3, PYCR3, TNFRSF1A, TKT, SOX3, SHISA7, RAB21, SH3BGRL, SLC38A2, MAPK9, RAB7A, NEDD4, RIN2, MSX1, PLSCR1, RARA, ZNF43, ZDBF2, THEMIS2, MEOX1, SRRM4, YTHDF2, USP37, MORC3, TSSK6, SST, RPS24, RBM14, PIGZ, PLEKHG4B, TGFB2, SSBP3, PIK3C3, NTN3, VPS13B, ZYG11B, VPS4B, OXSR1, NT5M, RPS6KA4, MYOG, MKRN2, SHANK1, WFS1, WASL, SLX1A, YBX3, PLAU, MDK, ODAD4, SYNJ1, SLC22A5, VOPP1, TRPC4, LDHB, VIL1, UNKL, OR56B2, PATL2, POT1, RTN2, TSC1, NDRG4, PHLDB2, PUS7, MT1M, MYO1D, SAT1, MAK, NTN4, SP1, PRKD2, POSTN, REEP3, SHLD1, XRN1, RNF186, NUDT21, OSBP, NME6, TRIM39, TAF1, TUBA1A, SPPL2C, UBD, SQSTM1, FYRD1, NOTCH2NLA, MTHFR, SLC25A14, VPS4A, OR7G3, PLAT, TDG, TNIP2, ASPNAT, RAB27B, PRSS55, RADX, SCUBE1, TAGAP, TRPA1

Column: peerj-13-20467-s006.xlsx-c5_go_v2023_2_Hs_symbols-Unnamed_984
Genes (125): ZNF165, ODAM, VPS11, TM9SF2, UBE2I, PLXNA1, ZNF430, NAXD, PIK3C2A, NPPC, PYM1, TUFT1, RALY, SHISA8, CRIPTO, URM1, RYR1, SYNPO, TANK, PALB2, THOC1, SPPL3, PLAU, SOX30, SHFL, WDR1, MYOF, OR8A1, NTNG1, MORF4L1, USP43, SMAD2, RAB28, SLC25A18, NOTCH2NLB, MDM2, LDHC, OSBPL11, RNF187, YARS1, RRAS, MAP2K1, NTHL1, PLAUR, YTHDF3, SWAP70, NEUROG1, SPPL2C, MSX2, VIM, TIMP1, RAB21, P2RX4, RAC1, RAB11A, TNFSF11, SYNE1, SLC16A3, PIK3R1, SAV1, TTC7A, YJEFN3, PRKD3, VPS4B, SHANK2, THAP1, RNF31, SCX, FASTKD4, PLK5, SDCBP, MYO1E, POTEE, SRC, PSAP, SLX1B, PTPRB, MT1X, SP100, NEK10, MLF1, TNIP3, OR56B4, MEOX2, MTIF2, PRAME, PROX1, ZFP41, NME7, TTC12, PAWR, VPS25, RIN3, SHLD2, PUM2, TRIM40, RPS6KA5, MYRF, ST8SIA2, OR4C6, PHOSPHO1, RIDA, RBPJ, MAPKAPK2, TMEM38A, SSBP4, IFT70A, NDUFA13, RAB27A, NUFIP1, TRPC1, VPS51, WNK1, RPS25, REEP4, RAB11FIP4, SLC26A6, TRPC5, TAF1B, PPM1L, SS18L1, VAT1, SLC38A3, RARG, PRKCZ

Column: peerj-13-20467-s006.xlsx-c5_go_v2023_2_Hs_symbols-Unnamed_985
Genes (124): WNT1, POTEF, NUDT1, PBRM1, OR8B12, TULP1, SSNA1, PURA, TIMP2, SLC22A14, THY1, USP44, SYK, TAOK1, TDRD1, NTNG2, TRPC3, MTIF3, TBX2, RING1, SHANK3, NAXE, MTDH, TNFSF15, PANO1, ZNF431, THAP12, PIK3C2B, OR5A1, PRKN, ZNF169, TRPC6, MYRFL, SPAG9, VAT1L, SDC1, RPS26, PI16, VPS54, TMEM106A, RAB7B, SHLD3, SLC38A4, SEMA4D, SOX4, SYNGAP1, RAB11FIP5, MDM4, TRIM5, MORF4L2, UBE2N, RILP, NOTCH4, VPS8, TMEM38B, SMAD3, PRKDC, NMRK1, P2RX7, TOMM70, RYR2, PLP1, OR4D1, PLXNA2, RFPL1, ODF2, SHISA9, MLST8, RACK1, ZFP42, MAPKAPK3, NPR2, QARS1, USP1, PSAPL1, WHAMM, VPS25, SCG2, TTC21A, VPS13A, SLC25A22, VPS28, TAF1C, ROBO1, STAMBPL1, OSBPL9, RARRES2, LDHD, RPS6KA6, RAB11FIP3, NUMA1, PTPRC, RRP7A, NEU2, NEUROG2, SYNPO2, YARS2, NDUFAF2, ST18, RNF19A, SPTLC1, PRR5L, RARA, PPP1R15A, SLC30A1, PLAUR, YTHDF2, PRAP1, RBPJL, RAB29, MT2A, SHMT1, MESP1, PLG, MYO1F, ZAR1, MYRIP, PIK3R2, TTC7B, SREBF1, SPPL3, RAB27B, MAP2K2, SLX4

Column: peerj-13-20467-s006.xlsx-c5_go_v2023_2_Hs_symbols-Unnamed_986
Genes (125): RAD23A, THBS1, TMEM165, MTNR1B, MAPKBP1, USP10, SDC4, OR4D10, PIK3R4, VPS33B, RARB, MEAF6, MMD2, VTN, SYT11, MYO1G, PIK3C2G, TAOK2, ROCK1, TRPC7, OTOF, RSPO2, RAB2A, SLC30A8, SHC4, PLXNA3, SPRED2, YBX1, RAB11FIP4, RNF19B, TAF2, OR5A2, ZAR1L, TRPC4, NUP107, ZNF432, OFD1, OR8B2, P2RY12, PLGRKT, WTIP, ST8SIA2, SPTLC2, TOX, QKI, SREBF2, TNFSF18, RFWD3, NPB, PRKG1, TBX20, IFT56, YWHAH, NDUFS3, PSG1, SLC25A23, PTPRJ, RS1, TMEM63A, RACK1, MAP2K3, MT3, SOX6, TULP3, TRIM58, PBXIP1, RBPMS, PRDM14, PRSS56, SLC38A5, SCN11A, SHMT2, WIPF1, POTEI, NUAK1, MTM1, SLC67A1, PIAS3, NPTN, NBR1, LDLR, RIPK1, SKAP1, NEUROG3, VSTM5, SEMA7A, TICAM1, RPS27, NFRKB, PREB, NTRK1, TIMP3, PLCB1, UBE2V1, RAB39B, VDR, NUDT10, SYNPO2L, TDRD5, RYR3, SPARC, STAT1, MESP2, MPG, PLPPR4, RINL, VPS13B, NADK, ZFP57, USP45, SMAD1, TTL, PYCARD, PRNP, ZNF17, SMAD4, MLH1, RAB12, TWIST1, RASA4, SIGLEC16, MYSM1, NMRK2, PARK7, TAC1

Column: peerj-13-20467-s006.xlsx-c5_go_v2023_2_Hs_symbols-Unnamed_987
Genes (124): OOEP, P4HTM, MMP9, SSBP1, LDLRAP1, MECOM, TMEM63B, TAFA3, RAB11FIP5, NEXMIF, TYRP1, PARL, PRR12, NNT, ZNF174, RAB13, TP53BP1, MAPT, MPL, PREPL, RAB3A, NUP153, SMAD2, PIK3C3, NALCN, SLC46A2, MT4, NCBP1, MAP2K4, MYO1H, PRKG2, OR8B3, TBX3, TICAM2, WBP4, VPS13C, TBC1D1, THRSP, RARG, YBX2, SLC11A1, NPFF, SLC22A3, NUDT11, PSG11, RIPK3, NR1D1, RAB31, RAB21, SYT1, TTLL1, RPS27A, OR4D11, ZC3H12A, SLA2, TRPC4AP, SLC38A6, OLFM4, RTN4, TTK, TACR1, WWTR1, TLR2, RAG1, S100A6, TDRD6, PLXNA4, UCN, TRPM2, PTPRO, MLKL, NHEJ1, STAT2, P3H2, PSEN1, PCBP1, VTN, ROCK2, STAU2, SMAD5, MGA, PRDM15, SHISA6, NECAB2, SCN5A, SLC25A25, TWIST1, RCOR1, TRIM6, TMEM258, RLIM, RGCC, YY1, TNIK, SPTLC3, SEC24B, SPATA13, SIRT1, MZF1, SOX7, USP47, PLCG1, SERPINB3, SREBF1, TAF4, QRSL1, PIK3CB, PIKFYVE, USP11, POTEJ, ZNF444, RAD50, WARS1, RNF20, RASA4B, RSPO3, VPS36, ZFPM2, WIPF2, PLPPR5, VWA2, PLK1, MTOR, NTRK2

Column: peerj-13-20467-s006.xlsx-c5_go_v2023_2_Hs_symbols-Unnamed_988
Genes (124): RAB32, TBC1D10A, PRDM16, SERTAD1, SHISA7, PRKD1, TCIM, NHP2, MECP2, SLC17A6, PIK3CA, TNK2, RACK1, NUP205, RAF1, YBX3, SYT9, TRPM4, WASF3, PACS1, RAG2, PLS1, UNC5B, RAB23, PSG2, PRKN, OR5AC2, SCARA5, PRR7, ROR1, SPTSSA, NDFIP2, SIRT7, LEP, VWC2, RGS14, RTN4R, RPS27L, SEMA3C, PADI2, OR8B4, SMAD3, RNF213, RTF1, MTRES1, TDRD7, TAF7, TTLL11, NOD2, ZBED6, TMEM63C, NTRK3, PTAFR, MTPN, NAA15, ZC3H12D, RAB3IP, USP51, MOB3B, MPND, SREBF2, VPS16, SLC22A4, PIK3CD, RNH1, NR1D2, MMP12, SMAD6, XDH, TAFA5, PLXNB1, RCOR2, PLK3, TMBIM1, WDFY1, STK11, TWSG1, RASD1, PTPRQ, RMND5A, TIGIT, SPHK1, NAMPT, STAT3, SOX8, NEDD4, WAS, TIMM10, MYO3A, SSH1, ZNF445, MARCHF2, NCOR2, SCUBE1, SLC38A7, PCNT, TTLL1, MIS12, ZFX, OPHN1, SLC9A9, PARP1, PIM3, TRIM65, ZNF175, NEXN, MTCH2, TACR2, OLR1, TYSND1, RASAL1, WIPF3, VPS37A, USP12, TRPC5, TMEM59, NUDT12, RAB25, SLC25A26, NPFFR2, RAB14, MAP2K5, OR4D2, PLCG2

Column: peerj-13-20467-s006.xlsx-c5_go_v2023_2_Hs_symbols-Unnamed_989
Genes (126): STK24, SESN2, MYO3B, NUDT13, TAF1, RARA, SSH2, TRPC6, RTN4, TAF9, PRDX2, PLXNA1, VPS37B, PRRT1, SRI, PAF1, PIK3CG, OR5AK2, USP13, OR2A4, UCHL5, PM20D1, VPS18, PTPRT, SPTSSB, ZNF177, PROS1, MOS, SLC38A8, RASGRP2, TDRKH, ZC3H15, SLC17A7, WDR1, YTHDF1, TRPM8, PSG3, TRAF2, SOX9, NR1H2, SMAD4, NUBP1, XIAP, RAB8B, MPO, MED1, SLFN11, TIRAP, NOL9, WRN, PLXNB2, MAP2K6, SMAD7, VWC2L, MKNK1, PTEN, LEPR, PDE4B, TARBP2, ZNF446, CNOT12, TACR1, NUP93, POU1F1, SLAMF1, RCOR3, ROCK1, SCX, ROR2, STAT4, TELO2, MTRFR, RB1, TMC6, SLC25A27, NAPA, RHNO1, RUFY3, PRKRIP1, RALA, RAB35, ZGLP1, OMD, PINK1, RAB15, OR8B8, RMND5B, OR4D5, USP7, PAWR, NDRG4, PAK4, RPS28, TIMM9, SEMA3E, SHISA8, MUSTN1, SPI1, TRIM67, NKD1, ZBTB16, SLC25A1, TUBA8, MMP3, UBR4, TTLL13, PIK3CB, RAB5A, TBC1D10B, SCARB1, RALB, RNF215, NPNT, RAB28, MIS18A, MTF1, XIRP1, UNC5CL, TMSB4X, PLG, NF1, WASF2, NAA16, MARCO, SOX4, NENF

Column: peerj-13-20467-s006.xlsx-c5_go_v2023_2_Hs_symbols-Unnamed_990
Genes (123): SMO, RHOA, STAB1, TRAF3, PAX2, MIS18BP1, SP100, MTTP, MYO5A, ROS1, SLC38A9, RPS29, TPCN1, ZCCHC13, PLXNA2, REL, PM20D2, PLK2, SMAD5, VPS37C, TAFA2, NR1H3, NPPA, WASF1, RBAK, OMG, PITPNM1, NDUFA1, TLN1, RB1, OR4D6, PIK3R1, MPV17, PTGDR2, NUBP2, OR8D1, SFN, RNF216, TKT, SLAMF6, RAC1, PDE4DIP, NUP98, SHISA9, SEC24B, LGMN, TRPC7, POU2F1, RAB8A, WT1, TEAD1, RALBP1, TAL1, ZNF18, MST1R, MARK4, VPS25, ZBTB46, PIK3CD, TRPV1, USP14, USP9X, PSG4, TOM1L1, STK25, TRIM68, XRN1, MKNK2, XIRP2, SLC25A10, RARS1, YTHDF2, SEMA4C, PRKX, SPINT2, RAB17, PTTG1IP, MYB, SLC25A28, UCP3, RNASE2, PRRT2, SLFN13, MEF2A, TMED10, TUBB8, MTHFD1, PSEN1, SSH3, MLLT3, NEO1, PALS1, ZMYND15, SLC17A8, PAG1, NAMPT, PLXNB3, SQLE, NAPB, P2RX7, MAP2K7, PRELID1, NOP53, TTLL3, TASL, MMP8, RUNX1, WASHC1, NME8, WDR37, RAB38, RP2, TBC1D10C, UNCX, NF2, ZNF449, USP32, STAT5A, TMTC1, NUDT15, SCN10A, RAB3D, TENT5B

Column: peerj-13-20467-s006.xlsx-c5_go_v2023_2_Hs_symbols-Unnamed_991
Genes (127): PIK3CG, RNASE3, MSTN, SPOUT1, YTHDF3, ZNF180, NEURL1, TEAD2, YWHAH, RBM4, PITRM1, RPS3, PTGER4, SLPI, PLXNC1, PRSS12, SCN11A, NPPB, UVRAG, SMAD6, ONECUT1, RAC2, SMOC2, STAM, TTLL4, TUBG1, ZBTB7B, RPL11, RELA, MLST8, SPN, MUTYH, SRD5A1, USP4, NOP10, OR5AL1, RAB3IP, UGCG, RABGEF1, RNF217, PLSCR1, OR4D9, RAB3GAP2, MTLN, PACSIN1, MYO5B, PIK3R6, PRICKLE1, SP2, MAP3K1, USH1C, OR8D2, SLC18A3, PSEN2, LGSN, POU2F2, TBK1, MPV17L, NANOG, TBC1D12, ZNF296, YBX1, RAMP1, MMP9, TLR1, WDR47, VPS26A, NR2E1, TLR4, RBBP4, MAS1, PAX7, RHOB, NDUFA10, SEMA3C, TMTC2, PAK1, NUPR1, NCDN, TAL2, TP53, SLC25A11, WDR54, PAQR3, ZCCHC4, TRPV4, TRAF6, RAB1A, PLXNA3, MYC, SERPINB5, RUNX3, TRIM71, PSG5, NUDCD3, TRPM1, USP15, TMED2, PDLIM1, MITF, TERF1, SLC11A1, STMN1, MLEC, SHROOM1, VPS37D, STAT5B, PWP1, NOS1, STAB2, SLC25A3, RPGR, TAPT1, RAMP2, NUDT16, ZNF454, TPCN2, XAF1, MEF2C, NFASC, TANC1, SFRP1, SLC39A1, PMAIP1, S100A1, RARS2, WASHC2C

Column: peerj-13-20467-s006.xlsx-c5_go_v2023_2_Hs_symbols-Unnamed_992
Genes (128): WDR62, RPS3A, RAB6C, NEUROD1, SEMA3E, TERF2, WFIKKN1, TBR1, RHOC, RBM24, VPS26B, PML, TTLL5, PSENEN, SLC25A37, MLH1, TPT1, MYC, OR4E1, ZNF35, XDH, PTGS2, RBX1, TBC1D13, ONECUT2, TANK, STAT2, SRD5A2, SMPD3, RBBP7, RAB3IP, TLR2, ZNF460, RAMP3, TMTC3, PIM1, PRLR, MYD88, ZC3H12A, OR8D4, RPS2, MIXL1, SMPD1, RNASE6, SLC25A12, SMAD7, TASOR, ZFP36, WASL, NDUFA11, NUMB, ZAR1, SP3, NCSTN, MMRN2, S100A7, OR5AN1, PLXNA4, NOX1, SERPINE1, YTHDF1, RAB1B, PKD1, TARDBP, MAP3K10, MTM1, TLR6, MYO5C, VPS4A, SCN1A, RAD51B, TRPM2, NPPC, TUBG2, OCLN, PMAIP1, SPNS2, NUDT16L1, STMN2, SFRP2, TRIM8, RANBP3L, MASP1, RNF25, MMD2, SHROOM2, PACSIN2, UGT1A1, SLC22A2, PAQR8, MSX1, PAK2, PAX8, LHB, MPV17L2, NRARP, RYK, RPL11, NFATC4, TMED9, SRP9, TEAD3, ZNF207, SLC1A2, POU2F3, STAM, PSD, PRKAA1, STAT6, NOX4, PYCARD, MEF2D, USP9X, PLXND1, PIK3IP1, ZNF181, RAC1, PDLIM2, SLC39A10, USP16, NANOS1, TRPV5, PSG6, USH1G, UVSSA, TPD52L1, TRAT1, RELB

Column: peerj-13-20467-s006.xlsx-c5_go_v2023_2_Hs_symbols-Unnamed_993
Genes (127): TSC1, VPS4B, SERPINE2, NUMBL, TRDN, MTNR1B, USP17L1, MYH1, WDPCP, NDP, MLYCD, NANOS2, TRPM3, VANGL1, SH2D3A, RNF26, TMEM163, RERE, MME, VCP, NDUFA12, NF1, PML, RAP1A, MRE11, MT3, PITHD1, TUBGCP2, PSD2, TPX2, PSG7, TBXA2R, SLC25A13, RAB8A, ZNF461, RBM3, OR8G1, NRCAM, SLC39A11, SPOCK2, RPS27L, RAC3, SLC24A3, TLR3, SSB, YTHDF2, STMN3, STING1, PCDHGC3, TBL1X, PKDCC, OPCML, RPS4X, PMAIP1, WDR89, NFE2L2, RBBP8, ZC3H8, MAP3K11, OR4E2, TBC1D24, PAK3, ODAD1, SCN1B, POU3F1, PACSIN3, VPS26C, RHOU, OR5AP2, RANBP9, PLXNB1, ZFP36L1, PSKH1, TERT, WFIKKN2, SLC1A3, PDLIM3, PYDC1, NOX3, MNDA, STC1, TRPV6, STAM2, STAU2, SHROOM3, TMTC4, TTLL6, VAPA, ZAR1L, TLR9, SAMSN1, NUDT17, MYO6, RAB41, SOS1, SMAD9, NPM1, MASP2, RAB20, XPNPEP1, S1PR1, UGT1A3, LHCGR, PRNP, RDH11, ZNF449, SMPDL3B, SEMA4A, RNASEH1, SP5, PMPCA, TEAD4, MKI67, ZNF182, PTK2, PIK3R1, MEGF10, SRD5A3, RPL23, MYDGF, RALA, NPTN, SLC25A4, PRKAA2, TBL2, PARM1, TBC1D14

Column: peerj-13-20467-s006.xlsx-c5_go_v2023_2_Hs_symbols-Unnamed_994
Genes (125): PIK3R2, REST, MYO7A, STC2, SEMA5A, SETD2, MYH10, NPVF, RAB43, RAP1A, PDLIM4, NUP85, NRDC, NDUFA13, PTCHD3, RACK1, TBC1D15, STK16, TTLL7, SNCA, ZNF184, RNF34, TBC1D5, ZC3H12A, MTDH, OR5AR1, XPNPEP3, WIF1, NPPA, SHROOM4, TEX14, PITX3, ODAD2, SPDEF, TSC2, PRKACA, SLC25A14, VANGL2, UGT1A7, QARS1, SREBF1, NOX4, RINT1, PROM2, RPS3, NUDT18, SMARCA1, NF2, VTA1, STIL, SALL1, RPS4Y1, PSD3, ZFP36L2, NDRG2, VEGFA, STARD3, RBFOX2, OR4F15, TMEM132A, MYMK, MOG, TNFAIP6, PANX1, POU3F2, RAPGEF2, PLXNB2, SLC39A12, SLC25A5, VCPIP1, PMPCB, TCAP, STAT3, OTOA, SAP130, MEIS3, WDR44, TRAF2, SH2D3C, SLC24A4, WHRN, RPL37, ZNF541, TMEM179B, TEK, MAP3K12, TBL1XR1, ZEB1, SOSTDC1, PCDHGC4, TUBGCP3, PARP10, PTK2B, PADI6, TREM2, TRPM4, MMP12, SPOCK3, MKX, TECTA, TSC22D4, MRGBP, VPS28, USP17L10, NFIA, SLC1A6, RABEP2, ZNF467, MTTP, PKIA, TLR4, PSG9, STMN4, RNASEH2A, PNKP, MMUT, MIS12, RBM4, NANOS3, LIAS, RAB21, MATR3, SCN2A, YTHDF3, RDH12

Column: peerj-13-20467-s006.xlsx-c5_go_v2023_2_Hs_symbols-Unnamed_995
Genes (128): ODAD3, PTDSS1, STING1, SH3BP5, MAP3K13, MYH11, PROX1, SP100, SLC25A15, MUC13, VPS54, NOX5, VAX2, STARD3NL, SOX10, RABGAP1, SEMA6A, TCIM, TBC1D16, PARK7, PPARG, MAVS, RIOK2, RAPGEF1, RPS4Y2, SLC26A9, PSMA8, SLC39A13, PKDCC, SLC25A31, NUDT19, STMN1, TSPO, RAB22A, RPS6KA4, NREP, TBX5, TENM4, YWHAB, UGT1A8, NDUFAF2, RAB3GAP1, OR4F16, SCN2B, MELK, ZC3H12D, TSKU, P2RY12, SETDB2, OR8G3, SMARCA2, TFAP4, IFT54, ZNF628, NYAP1, ZNF468, TMEM192, TBP, RANGAP1, NAT14, RNASEH2B, STAU1, RECQL5, MRNIP, PNLIP, RNF4, STMND1, MTM1, MIS18A, RPL5, TRPM5, USP17L11, RAB5A, TLR6, MLH1, ZNF189, TRIM27, TUBGCP4, VNN1, NPW, VPS29, MYO7B, WASHC5, RFX1, TFPI, LIMA1, PIK3R3, RAP2A, SI, PSEN1, PLXNB3, PAFAH1B1, PNPLA8, SPRED1, WNT1, TMEM184A, RBL1, RBM4B, PTN, PCDHGC5, SREBF2, SLC26A1, TNIP1, NFATC4, PCGF5, NFIB, SUB1, NDUFA2, MOCOS, WDR45, POU3F3, PDLIM5, MYOCD, WLS, PRKACB, SAP30, ZNF385A, OR5AS1, TTLL8, MMP8, XXYLT1, RAPGEF3, NPRL2, SPEN, ZFP36, PKIG, SALL4, MORC3

Column: peerj-13-20467-s006.xlsx-c5_go_v2023_2_Hs_symbols-Unnamed_996
Genes (127): RPS6KA5, VPS33A, NRG1, NUDT3, LIPA, SRI, PTP4A1, POLG2, RAPGEF2, TUBGCP5, STK11, MOCS1, WBP2NL, ZNF540, SPI1, MBL2, PARP1, RPLP1, PCSK1, RAB3GAP2, ZFP36L1, NYAP2, TP53, NOXA1, TMEM266, SERPINB7, MSH2, RAB5B, SYNCRIP, RFX2, SCN3A, PPM1F, OR5AU1, PLXNC1, PSEN2, TBPL1, SUPT4H1, UGT1A9, RBM8A, MYO9A, PTDSS2, ZNF470, RABL2B, WNT1, POU3F4, MAP3K14, NPTN, RAP2B, USP17L12, RAB25, TSPO, XYLT2, PLA2G1B, NGEF, SETSIP, RNASEH2C, RAP1A, SPAG11A, MYOG, RNF40, PKM, TRPA1, MOV10, MERTK, P4HB, RARA, TFDP1, POLH, NFE2L2, MUC17, TTLL9, SARS1, TBC1D17, ZNF830, MIS18BP1, RELA, ODAD4, VDR, TREM2, MMP9, TRAF4, TMEM190, PRP4K, SAP30L, NEFH, TEK, TGFB1, SPRY2, VWF, STMN2, NDUFA3, MYH13, NCBP1, SMARCA4, PSMC3IP, ZC3H15, TTC36, PDLIM7, SOX11, WIPI1, OR8G5, WNT4, TCL1A, STBD1, SLC25A16, PAK1, MLH3, VPS72, PIK3R4, ZNF19, SLC2A10, TRPM6, SH3BP5L, PRKCB, TENT5C, RPS5, SLC39A14, SLC25A4, YWHAE, SIGMAR1, MTNR1B, OR4F17, TLR9, NPY, RBM10, RIOK3, STRC

Column: peerj-13-20467-s006.xlsx-c5_go_v2023_2_Hs_symbols-Unnamed_997
Genes (128): PTGDS, SUPT5H, MYH14, PCSK1N, SLC39A2, METTL21C, NUDT4, WNT5A, MISP, RNASEL, ZNF598, PRR5, SPINDOC, RARA, RARRES2, ZNF195, NEFL, NCBP2, WNT1, TRPC1, TACO1, RAP2C, MAP3K15, MPEG1, RFX3, SLC26A11, MSH3, PAK2, YWHAG, PLXND1, TBC1D19, OBSL1, OIP5, ZACN, PRKCD, TPI1, STEAP1, MUC2, WDPCP, COXFA4, MOCS2, ZFP36L2, TMEM106A, RNF41, RAP1GAP, TMIGD1, WAPL, STMN3, RPS6, TFDP2, SASH1, TMEM225, TCP1, MYRF, RET, USP17L13, RC3H1, RABGEF1, SARS1, UGT8, MYO9B, MLLT3, NOXO1, PSMD13, RPS15, WAC, STRN, PCGF2, PLA2G3, MCOLN2, PTPN2, TTN, NR2F2, PPP1R11, NR0B2, SRC, PIKFYVE, SPAG11B, STT3B, WNT2, SERPINE1, POR, MTOR, RAB5C, NRP1, TBR1, SIPA1L3, LIPC, ZCCHC13, ZNF471, OR5B12, VPS33B, NFKB1, TRAF6, PGM5, TSPOAP1, POLQ, RABL6, RMDN1, SLC25A18, PLA2G6, SCN3B, OR8H1, RPTOR, TERF2, ZP3, SFN, SLC25A5, TTC5, VEGFA, PARP14, SRL, SH3GL2, SLC38A2, SMARCA5, TRPM7, MN1, TUBGCP6, PAG1, OR4F21, SOX17, TREML4, POU4F1, NGF, RAB26, PSENEN, RBM15, THBD

Column: peerj-13-20467-s006.xlsx-c5_go_v2023_2_Hs_symbols-Unnamed_998
Genes (127): TFDP3, PRKCQ, SAT1, WWTR1, TNNC1, RAPGEF2, PLCB1, ZBTB32, TRPM8, WAS, MOCS3, USP17L15, PTPN23, MPO, RAB6A, ZNF473, POLR3B, ZNF197, OCLN, RNASET2, LIPE, NFKBIA, TMEM131L, RBM15B, SRCIN1, NSUN2, PCSK4, TET1, RASAL1, MFF, PCID2, SIRPA, VPS35, POT1, STX1B, MITD1, POU4F2, TREM2, SCN4A, TUT4, RPS6KL1, TRPC3, OR4F29, NGFR, TEK, PSMA3, RC3H2, SUPT6H, SAV1, PMP22, PAK3, NR1H2, TBC1D2, TAF15, RABL3, RACGAP1, STUB1, VEGFC, OR5B17, NUDT4B, PIP4K2A, ZNF706, RFX6, N4BP2, WDR1, NCF1, TMEM230, TREX1, NAIP, ZFPM1, RSU1, UVRAG, TTC39B, SLC25A6, STMN4, TERT, RARG, RAB27A, PARP3, SFRP1, THBS1, RPS20, ZPBP, PAK4, TUBA1A, WDR24, SOX18, WNT2B, RNF43, MUC4, PSME4, SERPINF1, OMA1, OR8H2, PLAAT4, MCPH1, WNT10B, RMI1, ZAR1, SLC39A3, MYH15, SLC39A5, SMARCB1, SQSTM1, RFX4, TBX1, PPP2CB, PHF10, SLC26A2, MLX, COXFA4L2, TPST1, NRG1, PTGES, PRR5L, MAP3K19, SRP9, MSH4, STEAP2, MOS, NETO1, SPI1, SLC25A19, NRIP1, MTURN, SKAP1, ZCCHC4

Column: peerj-13-20467-s006.xlsx-c5_go_v2023_2_Hs_symbols-Unnamed_999
Genes (126): MYH2, MKI67, WNT3, PTPRC, PPP2R5C, TBC1D20, TRIB1, STX3, RFX5, TBX10, PRRC1, MLXIP, RASGRP1, TFEC, RAB6B, VHL, SPINK5, MUC6, VAC14, SLC6A4, SRPRA, MFN2, PSMA7, CDC50A, RBM20, WNT11, SLC10A1, TTC7A, NRG1, SOX4, ZFP36, RNF5, WDHD1, TMEM229B, XDH, TAF1, PTAFR, SLC26A6, RPS7, NEURL1, MSH5, TFPT, NSMCE1, TFAP2A, RMI2, STMND1, ZC3HC1, PRKCZ, OCRL, POLR3C, WDR59, NAP1L1, POU4F3, TRPC4, NRK, SCN4B, ZAR1L, THBS4, OPA1, OR8H3, RARA, NAA80, ZFPM2, PCSK9, SLC26A3, RAB27B, MDK, SFRP2, VPS35L, PALLD, PPARG, SLC25A2, MUC1, SIRT1, NTF3, STXBP3, NFKBIL1, PIP4K2B, RAC1, RARRES2, MR1, TPST2, NDUFA5, PAK4, TOP2A, TENM1, SERPINF2, STEAP3, RASAL3, MOGS, OR5B2, SRF, MPC2, POMGNT2, LIPF, RNF10, RTKN2, WDR11, OR4F3, SREBF1, SMARCC1, PHF2, TRPV1, PTGFRN, ZNF479, PLAG1, NUDT5, TARBP2, SLC39A4, RGS10, RPS27L, MAP3K2, NGRN, PLEK, TUT7, RAD18, SBNO2, RCC1L, ZPBP2, ZNF2, USP17L17, TUBA1B, PARP9, SCGB1A1, PCSK5, NCK1

Column: peerj-13-20467-s006.xlsx-c5_go_v2023_2_Hs_symbols-Unnamed_1000
Genes (124): RPS8, NEUROD1, ZNF20, MRC1, NRG2, RASGRF1, OPRD1, LIPG, VAPA, STN1, SLC39A5, RNF6, NRP1, RAD21, MECP2, MYH3, MLXIPL, TFRC, MLF1, TMEM63A, TENM2, TRPC4AP, SRGAP1, SETD2, SOX8, TUNAR, WNT3A, TBX15, SPIRE1, TRAK1, SLC3A2, WDR18, TXNDC2, TMEM98, RFX6, SCN5A, PDCD1, RAB6C, SCG2, SLC7A5, SLC26A4, STXBP4, VPS33B, MUL1, NCAN, RGS4, TAF10, STEAP4, USP17L18, TBC1D21, TRPV2, ZHX2, RNF103, NDUFA6, SLC75A1, RPS6KA1, OR8I2, MSH6, NADK, WLS, SFRP4, MPP2, PTCHD1, NHERF1, RCHY1, PIP4K2C, POLR3D, SCRIB, ZNF48, POSTN, TFEB, PATZ1, TRIB2, PPEF2, NTF4, PARD3, POU5F1B, RASD2, TWIST1, PAK5, ZBED3, SREBF2, ZFP36L1, RNASEH2B, SMARCC2, PRKN, MYB, WDR19, SLC25A20, PCSK6, PTPRG, TUBA1C, STXBP1, XIAP, NGFR, NSMCE2, RASSF10, SRPRB, RAB29, TARDBP, SLC10A2, OR5B21, PRRT1, NUDT7, ZCCHC10, PTGIS, ZSCAN2, RTN4R, PRAME, PLCB1, TOX3, RACK1, ODAD1, PTCH1, TGFA, MOV10, PHF6, MAP3K20, PLEKHA1, RBM24, TIAM1, NCK2, SIRT2, VPS36

Column: peerj-13-20467-s006.xlsx-c5_go_v2023_2_Hs_symbols-Unnamed_1001
Genes (125): NHERF1, YES1, ZFP36L2, NDUFA7, PCSK7, SMARCD1, WDR35, SLC4A1, RXFP1, TAF11, TMEM95, PTGS1, MGMT, TBC1D22A, ZCCHC12, TXNDC8, OR5B3, RBPJ, MSRA, SOX9, PRAMEF6, SLAMF8, ORC4, SCT, MAP3K21, NSD1, MRAP, SLC25A21, LIPT1, SMAD1, TREM2, ZNF480, POU5F2, TYSND1, TRPV3, PLEKHA8, TRPC5, SLC26A5, RAD51, PAWR, OR8J1, OR4F5, SULT1A3, RAB6D, MED1, SRXN1, RASGRP1, RELA, NEUROD2, NADK2, ZC3H12A, SLC39A6, MYH4, MS4A1, NUCLEOLIN, TWNK, NSMCE3, MMS22L, TFPT, SRGAP2, PIERCE1, NHLH2, ZNF202, WDR33, RAB2A, RNF112, RPS6KA3, PTEN, PRMT1, MUSK, RBM42, TMIGD2, RB1, PPIA, RAD50, TRIB3, NCK1, STOX1, RNF11, MLH1, PLCG1, MYC, RNF7, RFX7, RGS8, TGFB1, VPS54, TRIB1, SLC11A2, POTEE, TBX18, TP53, POLR3F, NUDT8, RPS9, TENM3, PARD3B, FASTKD4, STING1, SCGB3A1, TUBA3C, NTN1, PDCD10, ZNF296, PIP4P1, SCN7A, SGPP1, PAK6, PSEN1, VPS51, SETDB2, RASGRP2, VPS37A, WNT11, ZSCAN21, NRG3, USP17L19, PTPRJ, SPN, ODAD2, SRF, STYXL1, MOXD1, WNT4, TICAM1

Column: peerj-13-20467-s006.xlsx-c5_go_v2023_2_Hs_symbols-Unnamed_1002
Genes (123): ZNF483, SDC4, SLC5A3, SMARCD2, TREX1, PRAMEF9, RBPMS2, MRAP2, MNT, PDCD2, MSRB1, PAXIP1, TRPV4, PLK2, ZNF536, PARVA, ZAP70, PRNP, TGFB1, USP17L2, UBASH3B, PTGDR, PLEKHF2, SULT1A4, OR8J2, MYH6, RNF111, POU6F1, POTEF, SP1, WDTC1, TP53I3, RAD51D, RPS7, NADSYN1, VPS37B, ODAD3, RFX8, PCSK9, WDR48, NTF3, NDUFA8, OR5C1, PTPRK, TRIM27, VSX1, NTRK2, SLC26A6, REN, NUDT9, RNF8, ZC3H12D, TRPC6, WNT16, SH3BP1, TRIL, SLC39A7, WDR44, RBBP4, NCOA1, SCRIB, TBX19, SSR1, PPM1E, SLC11A1, TUBA3D, RASSF2, SLC12A1, TGFB2, SCN8A, MSX1, RAD51, STRA8, MEF2C, MLH3, PIERCE2, NRG4, SULT4A1, SLC25A22, TBC1D22B, TNF, POLR3G, RXFP2, TAF12, MYCT1, SFRP1, NCK2, TERF1, TXNRD3, PTGS2, NHERF4, TICAM2, RNF212, UBB, PTK2, TMPRSS12, OSBPL2, RPSA, ZNF205, WNT5A, ZCCHC13, NSMCE4A, RAB2B, PSMD10, SMAD2, RHOA, STK10, TCOF1, NF1, RAB7A, SRGAP2C, NIBAN2, LIPT2, RBM3, RBM46, PALLD, MYADM, PIP4P2, SPON2, MAP3K3, ZNF385A, OR4F6, SRSF2

Column: peerj-13-20467-s006.xlsx-c5_go_v2023_2_Hs_symbols-Unnamed_1003
Genes (126): PLEKHM1, ZNF208, TGFBR1, TGFB1I1, MEFV, WNT7A, SLC12A2, NTF4, USP17L20, MYH7, STX18, NIF3L1, ZNF484, TERF2, SFRP2, SMARCD3, MMS19, SP100, RHOB, RPSA2, PTGDR2, RADIL, MAP3K4, OTOL1, PSRC1, PINX1, MT3, RENBP, NRIP1, RPTOR, SLC26A7, TRPC7, SVIP, TRPV5, MICAL1, WIZ, ZNF675, NFATC4, TYW2, NCKAP1L, VPS37C, TRIM11, XBP1, NUAK1, PDCD4, OR8J3, MKLN1, SCN9A, RNF212B, SLC1A1, PBRM1, WNT5A, RNFT1, SMAD3, PTPRM, POTEI, SHARPIN, SLC25A23, PIP5K1A, TMPRSS4, TGFB3, MNX1, PPM1F, PALM, SRGAP3, NIBAN2, TAF13, TBC1D24, PRCP, WDR45, ZNF540, TPCN1, RXRA, NDUFA9, REG1A, MYC, LONP2, RAF1, RBM8A, PLXNA1, ZFP36, MPC2, OR4K1, MST1R, NAGK, SRY, SVBP, UBE3A, NUPR1, POU6F2, PTK2B, ZBTB7A, TDRD7, RAB30, RNF114, ODAD4, RBM47, PARVB, PRR5L, UBE2K, RBBP7, MYLIP, NCOA2, PDCD10, NUDT21, SPRR2A, SDHAF2, RAB7B, SCX, SLC6A3, SSR2, TRIM6, OR5D13, RFXANK, TBX2, STK26, TUBA3E, WDPCP, ZCCHC14, TNFAIP3, SLC39A8, PTPN1, RASSF5, POT1, TYRO3, TIFA

Column: peerj-13-20467-s006.xlsx-c5_go_v2023_2_Hs_symbols-Unnamed_1004
Genes (127): SRPX2, MTA1, SLC12A3, MAP3K5, PPARA, RYK, RBM19, ZNF706, SDC4, SLC39A9, SP3, POTEJ, TGFBR3, SSX1, NTRK1, WDR19, SYN1, SCNN1A, MIEN1, PRELID1, PDCD5, RFXAP, TIRAP, VPS37D, RTKN, MEP1B, MYD88, PIWIL1, NAIP, WNT7A, PDE2A, MYH7B, TGM1, SLC27A1, PTGDS, TBX20, WDR45B, UBE3A, OAS2, SLC26A8, TUBA4A, PARVG, ZNF211, SLC6A6, SRC, WRAP53, PARD3, STOM, ZNF598, OR5D14, NCOA3, STX5, SELENOS, TRPV6, SHH, PRRT1, TERF2IP, UBTF, USP17L21, RHOQ, MTDH, ODF2, SMARCA4, PTPRO, LPCAT2, TRIM65, MPDU1, OR8K1, RAB8A, ZNF485, TENT4A, RNF4, RALB, PLXNA2, PTPN5, TIPE2, TPD52, REG1B, ZMPSTE24, SGCB, SYAP1, TRPM1, SLC25A24, SSR3, ZBTB7B, TSPO, NRTN, PPP1R12A, WRAP73, NKD1, TAF2, OTUD6B, RAE1, MN1, PTN, NIN, SMARCE1, RNF115, WNT7B, NDUFAB1, TBC1D25, NCMAP, MLC1, NUMA1, RGS2, RCVRN, MORC2, TRIM15, RRP1, MSX1, UBAP2L, ZCCHC17, MYO5B, OR4K13, PLK1, RNFT2, PCBP2, RB1CC1, PIP5K1B, PTEN, RAB31, TGFB2, RBMX, NFKB1, ZFP36L1, NUAK2, TMSB4X
